Source: Rummagene, which extracts columns of genes from supplementary tables. Genes are given as human symbols even where the study used another organism, and not in the table's order.

Genes (26): ARG1, ATP6V0D1, BAG1, BCL2L1, CAPNS1, COPE, CSF1, CSNK2A1, FECH, GCLC, HBA2, IL36R, LEP, LTBP3, OPTN, OSBP2, PRSS8, RHOBTB3, SELENBP1, SLC25A37, SLC29A1, SLC3A2, SPTAN1, TMC5, TNFAIP6, WASF2
Column: BMRI2019-4352905.nxml--Gene_Name
Caption: synthesis and modification, cytoskeleton and movement, growth and development, ion channels, and transport proteins (**Table 2**)  Differently expressed selenium related genes in patients compared to controlsUp-regulated GenesOPTNWASF2PRSS8TNFAIP6SELENBP1IL1RL2BAG1OSBP2TMC5SLC25A37FECHGCLCLTBP3ARG1CSF1BCL2L1Down-regulated GenesLEPHBA2SLC29A1CSNK2A1TGFβ1RHOBTB3ATP6V0D1SPTAN1SLC3A2CAPNS1COPE

Genes (1511): A2M, AAMP, AASS, AATF, ABCA7, ABCA9, ABCC2, ABCF3, ABHD2, ABR, ACAA2, ACADS, ACHE, ACIN1, ACO2, ACOT2, ACP1, ACTB, ACTG1, ACTN1, ACTN4, ACTR1A, ACTR1B, ACY1, ADAMTS5, ADAP1, ADCY2, ADCY6, ADD1, ADD3, ADGRB1, ADISSP, ADORA2A, ADRA2C, ADRM1, AEBP2, AGPAT2, AGRN, AIP, AK1, AK2, AK3, AKAP13, AKT1, ALAS1, ALCAM, ALDH1B1, ALDH1L1, ALDH4A1, ALDOA, ALG3, ALG9, ALOX15, ALOX5, ALS2CL, AMPD3, ANAPC2, ANGPT1, ANK3, ANKRA2, ANP32B, ANPEP, AOX1, AP1B1, AP1M2, AP2A2, AP2M1, AP2S1, APC, APEH, APLP2, APOB, APOD, APOE, APOL1, APOL3, APP, APPBP2, AQP3, AR, ARAF, ARF5, ARFGAP2, ARFIP2, ARFRP1, ARG1, ARG2, ARHGDIA, ARIH1, ARL5A, ARL6IP4, ARPC1A, ARPC1B, ARPC4, AS3MT, ASAP3, ASB1, ASCC2, ASL, ASMTL, ASS1, ASXL1, ASXL2, ATF4, ATF5, ATG12, ATG9A, ATMIN, ATP10D, ATP2B4, ATP2C1, ATP5ME, ATP5PD, ATP5PF, ATP6AP1, ATP6V0D1, ATP6V1C1, ATRX, ATXN1, ATXN7, AVL9, AXL, B3GAT3, BAG1, BAP1, BARD1, BATF, BAX, BAZ1B, BBX, BCL11A, BCL2, BCL2L1, BCL2L11, BCL3, BCL7B, BCLAF1, BDH2, BICD1, BICRA, BID, BIN1, BIRC2, BIRC5, BLTP2, BLTP3B, BLVRB, BPTF, BRD2, BRF2, BRMS1, BSCL2, BST2, BYSL, C11orf68, C14orf132, C1QB, C1orf50, C1orf54, C2orf42, C7orf25, CA3, CABIN1, CALCOCO1, CALD1, CALHM2, CALM3, CALR, CALU, CAMK2B, CAP2, CAPG, CAPN1, CAPN7, CAPNS1, CAPZB, CASP3, CASP8, CASP9, CAT, CAVIN1, CBLB, CBX5, CBX7, CCHCR1, CCL2, CCNB1, CCNC, CCND1, CCND2, CCR3, CD14, CD2BP2, CD44, CD74, CD99, CDC14B, CDC16, CDC23, CDC42BPA, CDC42EP4, CDC73, CDH11, CDH3, CDK10, CDK2, CDK2AP2, CDK4, CDKN1A, CDKN1C, CDS1, CEL, CEP170, CEP290, CEP350, CEP57, CERT1, CES1, CFD, CFH, CHD1, CHD3, CHD4, CHD9, CHKA, CHMP1A, CHMP2A, CHN2, CHORDC1, CHPF, CHRNA4, CHRNE, CHST3, CHST6, CIZ1, CKAP2, CKB, CKS2, CLASP1, CLCC1, CLCN3, CLDN4, CLDN5, CLEC3B, CLN3, CLPTM1, CLTB, CLU, CMTM6, CNIH4, CNN2, CNN3, CNOT8, CNPY2, CNTNAP3, COG4, COG7, COG8, COL14A1, COL18A1, COL4A3, COL6A2, COLEC12, COMMD3, COMMD4, COPE, COPS7A, COX6A1, COX7A1, COX7A2, COX7B, COX7C, COXFA4, CPA3, CPD, CPSF1, CRABP2, CRAT, CRBN, CREB1, CREB3, CREBBP, CRELD1, CRTC1, CRYBG2, CSF1, CSK, CSNK1A1, CSNK1E, CSNK2A1, CSNK2B, CSPG4, CSPP1, CST3, CSTA, CTBP1, CTBP2, CTBS, CTNNA1, CTNNBL1, CTSB, CTSO, CUEDC2, CUL3, CUL4A, CUL7, CUTC, CXCL1, CXCL2, CXCL9, CXCR4, CXXC1, CYB561D2, CYP1A1, CYP1A2, CYP2E1, CYP3A4, CYP3A5, CYP4B1, CYP7B1, CYP8B1, DAAM1, DACT1, DAD1, DAPK3, DCTN1, DCXR, DDAH2, DDOST, DDX17, DDX18, DDX24, DDX3Y, DDX41, DDX49, DECR2, DEDD, DEGS1, DENND2B, DERA, DES, DGCR6, DGCR8, DHCR24, DHCR7, DHPS, DHRS4, DHRS7B, DHX30, DICER1, DIO1, DIO2, DIP2C, DLG1, DMTF1, DMWD, DNA2, DNAJA3, DNAJB4, DNAJC2, DNAJC7, DNAJC9, DNMT1, DNPEP, DOHH, DOLPP1, DPYD, DR1, DRC4, DRG2, DSC2, DSE, DUOX1, DUSP8, DYM, DYNC1H1, DYNLRB1, E2F1, E2F4, E2F6, E4F1, ECM2, ECSIT, EDF1, EDNRA, EEF1A2, EEF1D, EFEMP2, EFHC1, EFHD2, EGF, EGFR, EGR1, EHBP1, EHD2, EIF1AY, EIF2AK2, EIF3A, EIF3B, EIF3C, EIF4G1, EIF5A, EIF6, ELOA, ELP1, EMILIN1, EML2, EMP2, EMP3, EMSY, ENDOG, ENG, ENO2, EPB41L4B, EPHB6, EPHX2, EPN2, ERBB2, ERCC1, ERGIC3, ESS2, EVC, EVI5, EWSR1, EXOSC4, EXOSC8, EXT1, EXT2, EYA2, EYA3, EZR, F11R, F2R, FAAH, FABP3, FADD, FADS3, FAM107A, FAM111A, FAM149A, FAM32A, FAM3A, FAM50A, FAM53B, FARP1, FARSA, FAS, FASN, FAT4, FBLN1, FBLN5, FBXL5, FBXL8, FBXO11, FBXO17, FBXO2, FBXO28, FCGRT, FDFT1, FECH, FERMT1, FFAR2, FGFR1, FGG, FHOD3, FIG4, FIS1, FKBP1A, FKBP3, FLII, FLNA, FLOT1, FLOT2, FLRT3, FLT1, FMO5, FOLH1, FOS, FOXF2, FOXO3, FRAT1, FSHB, FTL, FUS, FXR1, FZD7, FZR1, G0S2, GADD45A, GALNT1, GANAB, GAPDH, GATAD2A, GBP1, GCAT, GCLC, GFAP, GFUS, GGPS1, GGT1, GIPC1, GJB1, GLG1, GLI2, GLMN, GLRX, GLRX2, GLUD1, GMNN, GMPPA, GMPR2, GNAI2, GNAS, GNB2, GNL1, GNMT, GNRH2, GNS, GOLGA3, GOLGA8A, GORASP1, GOSR1, GPI, GPKOW, GPR107, GPR137, GPR137B, GPRIN2, GPX1, GPX2, GPX3, GPX4, GPX5, GRIA2, GRINA, GRK6, GRN, GSDME, GSK3A, GSK3B, GSN, GSTA2, GSTA3, GSTA4, GSTP1, GSTT2, GTF2F1, GTF3C1, GTPBP8, GULP1, H2AX, H3-3A, H3-4, H4C16, H4C6, H6PD, HADHA, HAGH, HARS1, HBA2, HDGF, HDLBP, HEPH, HES1, HGS, HHIP, HIP1R, HIPK2, HIRIP3, HLA-B, HLA-C, HLA-DPA1, HLA-DQB1, HLA-DRA, HLA-DRB3, HLA-E, HLA-F, HLA-G, HLF, HMBS, HMGB1, HMGCR, HMGXB4, HMOX1, HMX1, HNMT, HNRNPM, HOMER1, HOOK1, HPCAL1, HPN, HRAS, HS3ST3A1, HSD11B2, HSD17B11, HSD17B8, HSD3B2, HSP90AA1, HSP90B1, HSPA1A, HSPA4, HSPA9, HSPB1, HSPB2, HSPBAP1, HTR4, IARS1, ICA1, ID1, ID2, IDH3B, IDH3G, IDUA, IER3, IFI35, IFI6, IFITM1, IFITM2, IFITM3, IFNA10, IFNG, IFRD2, IFT74, IFT81, IGF2R, IGFBP2, IGFBP3, IGFBP4, IGFBP6, IK, IKBKB, IL10, IL17RC, IL1B, IL1R2, IL1RAPL2, IL1RN, IL2, IL36R, IL4, IL4R, IL6, IL6ST, ILF3, ILK, ILRUN, INPP5K, INTS1, INTS15, INTS3, INTS6, IQCB1, IQCK, IRAK2, IRF3, IRF9, ISYNA1, ITGA3, ITGAE, ITM2C, JUN, KCNJ15, KCTD17, KEAP1, KIAA0040, KIF1C, KIF5C, KL, KLF12, KLF6, KLF9, KLHDC10, KLHL20, KLHL24, KLHL9, KLK3, KPNA1, KPNA6, KPNB1, KRR1, KRT17, KRT18, KRT19, KRT7, KRT8, KTN1, LAMB3, LAMP1, LDLR, LEP, LHB, LIMCH1, LIME1, LIPT1, LITAF, LMAN2, LMNA, LPAR1, LPAR2, LPIN1, LRP8, LRRC41, LRRC47, LRRFIP1, LSP1, LSR, LTBP3, LTBP4, LTBR, LUC7L2, LY6E, LYPLA1, LYPLA2, MACF1, MACIR, MACROH2A2, MAGED2, MAGI2, MALL, MALT1, MAN1B1, MAN2B1, MAP2K2, MAP2K3, MAP3K5, MAP3K7, MAP3K8, MAP4, MAP4K5, MAP7D1, MAPK1, MAPK11, MAPK3, MAPK8, MAPK9, MARCKS, MAX, MAZ, MBD1, MBD3, MBD4, MBNL1, MBP, MCCC1, MCF2L, MCM5, MCM7, MCRS1, MDK, ME1, MED13L, MED15, MED24, METAP2, MFAP2, MFGE8, MGAT1, MGP, MINK1, MIS12, MLEC, MLF2, MME, MMP13, MMP14, MMP15, MMP16, MMP2, MMP23B, MMP24, MMP9, MMS19, MMUT, MON1B, MON2, MPST, MPV17, MRPL12, MRPL2, MRPL34, MRPL4, MRPL44, MRPL49, MRPL9, MRPS33, MSN, MT3, MTCH2, MTF1, MTF2, MTMR9, MUC4, MUC5AC, MVK, MVP, MX1, MYC, MYH9, MYL6, MYO6, MZF1, N4BP2L2, NACA, NAGK, NAGLU, NANOG, NAPA, NASP, NAV2, NCDN, NCOA2, NDUFA1, NDUFA7, NDUFB1, NDUFB2, NDUFS3, NDUFS4, NDUFV1, NECTIN2, NEDD8, NEK1, NEK2, NES, NF2, NFAT5, NFE2L2, NFIC, NFKB2, NFKBIA, NFKBIB, NFS1, NIBAN1, NID2, NINJ1, NIPBL, NKTR, NLGN4Y, NLRP3, NOC3L, NOL3, NOL8, NOLC1, NOP56, NOS2, NOSIP, NOTCH3, NOX4, NPEPL1, NPM1, NQO1, NR2C1, NR3C1, NRF1, NSMAF, NSMCE2, NT5DC2, NUCB1, NUDC, NUP93, NUTF2, OAZ1, OAZ2, OBSL1, OCLN, OGFR, OGG1, OLA1, OPA1, OPTN, ORM1, OS9, OSBP2, OSBPL1A, OSGEP, OTULINL, OVGP1, PA2G4, PAFAH1B1, PAFAH1B3, PAGE4, PAK4, PALLD, PALM2AKAP2, PAM, PANK4, PAOX, PARP1, PC, PCBP1, PCDHGC3, PCM1, PCNA, PCOLCE, PCP4, PCSK5, PCSK7, PCYOX1L, PDE8A, PDGFA, PDLIM4, PDLIM7, PDPK1, PDSS2, PEA15, PEF1, PER3, PES1, PEX1, PEX14, PEX3, PEX7, PFKL, PFN1, PGAP1, PGLYRP3, PGM3, PHACTR2, PHF3, PHLDA1, PIAS4, PIGG, PIGK, PIGP, PIH1D1, PIK3CD, PITPNA, PITPNM1, PITX1, PJA1, PKD1, PKN2, PLA2G12A, PLA2G2A, PLAAT3, PLCB4, PLEKHA5, PLEKHJ1, PLEKHO1, PLLP, PLOD2, PLPP3, PLVAP, PLXNB2, PML, PMPCB, PMS1, PNKP, PNPLA6, POLA2, POLDIP3, POLL, POLR2A, POLR2C, POLR2K, PON2, POR, POSTN, POU5F1, PPARG, PPAT, PPFIBP1, PPIB, PPIG, PPIL2, PPL, PPM1J, PPME1, PPP1CA, PPP1R10, PPP1R14B, PPP1R9A, PPP2R1A, PPP2R5D, PPP2R5E, PPP4C, PRAF2, PRDM2, PRDX2, PRICKLE2, PRKAG1, PRKCB, PRKCI, PRKD2, PRMT1, PRMT2, PRMT3, PRMT5, PROC, PRP4K, PRPF40A, PRPF6, PRPF8, PRSS8, PRUNE1, PRX, PSAP, PSIP1, PSMB10, PSMB4, PSMC1, PSMC4, PSMD4, PSMD6, PSMD8, PSME1, PTAFR, PTGDS, PTGES, PTGR1, PTGS2, PTMS, PTOV1, PTPA, PTPN1, PTPN18, PTPN6, PTPRO, PTX3, PWP1, PYCARD, PYCR3, PYGB, QTRT1, R3HDM1, RAB11B, RAB14, RAB25, RABAC1, RABGAP1, RAD23A, RAD23B, RAF1, RALBP1, RALGPS1, RALY, RANBP2, RANBP3, RANBP9, RANGAP1, RAPGEF6, RASSF1, RASSF7, RBBP4, RBBP6, RBCK1, RBM10, RBM14, RBM25, RBM4, RBM42, RBM5, RBMS1, RBPMS, RCHY1, RCOR3, RDH11, RECK, RECQL, RECQL5, RELA, RERG, RETREG2, RFTN1, RGS13, RHBDD3, RHOBTB1, RHOBTB3, RHOG, RHOU, RING1, RNASEH1, RND1, RND3, RNF111, RNF114, RNF220, RNF40, RNH1, RNPEP, RNPS1, RO60, RPL10A, RPL14, RPL23, RPL27, RPL31, RPL37A, RPL38, RPL39, RPL7, RPRD2, RPS20, RPS21, RPS25, RPS27, RPS27L, RPS29, RPS4Y1, RPS6KA1, RPS6KA2, RPS7, RRBP1, RRP1, RRP7A, RSAD1, RSRC2, RTL8A, RUFY3, RUNX1T1, RUNX3, RUSC2, RUVBL1, RUVBL2, RXRA, RYBP, S100A11, S100A6, SACS, SAFB, SAFB2, SAMM50, SAR1B, SARDH, SART1, SART3, SATB1, SAXO6, SCAMP1, SCAMP3, SCAPER, SCARA5, SCML1, SCML2, SCN9A, SCO2, SCRG1, SDC3, SDCCAG8, SDK1, SEC13, SEC16A, SEC22B, SEC23B, SEC24B, SEC31A, SEC62, SELENBP1, SELENOK, SELENOP, SELENOW, SEMA3B, SEPHS2, SERBP1, SERPINA1, SERPINF1, SERTAD2, SET, SETBP1, SETD6, SETMAR, SF1, SF3A2, SF3B1, SF3B4, SGF29, SGSH, SGSM3, SHANK2, SHB, SIAH1, SIGIRR, SIN3B, SIPA1L3, SIRPA, SIRT1, SIRT5, SKI, SKIC3, SLC11A2, SLC12A2, SLC13A4, SLC19A1, SLC19A2, SLC1A1, SLC25A1, SLC25A12, SLC25A16, SLC25A17, SLC25A22, SLC25A36, SLC25A37, SLC25A6, SLC29A1, SLC35D1, SLC39A1, SLC39A7, SLC3A2, SLC44A4, SLC4A4, SLC4A7, SLC67A1, SLC6A2, SLC6A8, SLC75A1, SLC7A5, SLC7A8, SLIT2, SMARCA4, SMARCA5, SMARCC1, SMARCD2, SMARCD3, SMCHD1, SMG5, SMG7, SMOX, SMTN, SMURF1, SMURF2, SNAP25, SNRNP27, SNRNP35, SNRPB, SNU13, SNX1, SNX17, SOBP, SOD1, SOD2, SON, SORBS3, SORD, SOS1, SOX2, SOX4, SOX9, SP100, SPCS2, SPEN, SPG7, SPINT1, SPP1, SPSB3, SPTAN1, SREBF1, SREBF2, SRPK1, SRRM2, SS18L2, SSNA1, SSRP1, SSX2IP, ST13, ST14, STAB1, STAG2, STARD5, STAT3, STBD1, STEAP4, STK11, STK24, STK38L, STOML2, STUB1, STYXL1, SULF1, SUMO2, SUPT5H, SUPT7L, SUZ12, SYNCRIP, SYNJ2, SYNPO, TAF10, TAF2, TAF5L, TAGLN2, TALDO1, TAP1, TAPBP, TARBP2, TARP, TAS2R14, TAX1BP3, TBC1D30, TBC1D8B, TBC1D9B, TBL1X, TBL3, TBXAS1, TCAF1, TCEA2, TCERG1, TCF12, TCF7L2, TCP1, TCTN1, TEAD3, TECR, TEP1, TERF1, TERT, TFAM, TFB2M, TFEB, TGFB1, TGFBR3, TGOLN2, TH, THAP11, THAP7, THBD, THOC2, THRA, THRB, THSD7A, THUMPD1, THYN1, TIA1, TIMM8A, TIMM8B, TIMM9, TIMP1, TIMP2, TIMP3, TIMP4, TJP1, TKT, TLE2, TLN1, TLR10, TM2D1, TM9SF1, TM9SF4, TMC5, TMEM168, TMEM222, TMEM53, TMEM63A, TMF1, TMPRSS2, TMPRSS6, TMSB15A, TMSB15B, TNF, TNFAIP2, TNFAIP6, TNFRSF10B, TNFRSF10C, TNFRSF12A, TNFRSF1A, TNFSF10, TNK1, TNPO2, TNS2, TOB2, TOMM7, TOP1, TOR1A, TOR3A, TOX4, TP53, TPI1, TPM2, TPP1, TPR, TRA2A, TRAF4, TRAFD1, TRAPPC14, TREM1, TREX1, TRIB2, TRIM24, TRIM27, TRIM28, TRIM29, TRIM36, TRIM38, TRIM52, TRIP6, TRIT1, TRMT11, TRMT61B, TRO, TRPC4, TRRAP, TSC2, TSPAN14, TSSC4, TTC17, TTC3, TTC31, TUBA1B, TUBA4A, TUBB, TUBB3, TUG1, TULP3, TUT7, TXNRD1, TXNRD2, TYMP, U2AF1, UBA1, UBA52, UBA7, UBAP2, UBAP2L, UBE2L3, UBE2V1, UBE2Z, UBE4B, UBL3, UBN1, UBXN1, UBXN6, UFD1, UGCG, UNC5B, UPF3A, UPF3B, UQCRB, UQCRC1, UQCRH, UQCRQ, USE1, USF2, USP3, USP33, USP4, USP47, USP9X, USP9Y, USPL1, UTP11, VAMP8, VARS2, VAT1, VEGFA, VGF, VILL, VIM, VIPR1, VKORC1, VPS28, VPS39, VPS4A, VRK3, WASF2, WASHC2C, WASHC3, WBP2, WDR1, WDR19, WDR45, WDR5B, WDR6, WFDC2, WNT5B, WSB1, WWP1, XPO6, YIPF3, YLPM1, YWHAE, YWHAZ, ZBTB11, ZBTB35, ZBTB44, ZC3H15, ZC3HAV1, ZCCHC2, ZCCHC24, ZCCHC8, ZCWPW1, ZEB1, ZER1, ZFP42, ZKSCAN1, ZMYM2, ZMYM4, ZNF12, ZNF148, ZNF180, ZNF195, ZNF211, ZNF212, ZNF219, ZNF26, ZNF264, ZNF274, ZNF324, ZNF337, ZNF358, ZNF492, ZNF500, ZNF552, ZNF571, ZNF573, ZNF580, ZNF586, ZNF692, ZNF768, ZNF839, ZNF85, ZNF91, ZWINT, ZYX, ZZEF1
Column: 4352905.f1.xlsx-Sheet1-Unnamed_0
Caption: Selenium related genes in gene expression microarray data from Keshan Disease patients and healthy controls  Click here for additional data file

Paper: PMC6885826
